Source: Rummagene, which extracts columns of genes from supplementary tables. Genes are given as human symbols even where the study used another organism, and not in the table's order.

Genes (38): ACTA1, ADSS1, ANO5, BAG3, BICD2, CASQ1, CAV3, CRYAB, DES, DNAJB6, DYSF, FHL1, FLNC, GNE, HSPB8, KLHL9, KY, LDB3, LMNA, MATR3, MEGF10, MYH2, MYH7, MYOT, ORAI1, PLEC, PYROXD1, SELENON, SMCHD1, SQSTM1, STIM1, TCAP, TIA1, TRIM54, TRIM63, TTN, VCP, VMA21
Column: mmc1.docx-0-Table_S1_List_of_genes_included_in_the_NGS_myopathy_gene_panel

Paper: PMC12854863
